Paper: PMC5655326
Source: Rummagene, which extracts columns of genes from supplementary tables. Genes are given as human symbols even where the study used another organism, and not in the table's order.

Column: 41598_2017_14370_MOESM3_ESM.xlsx-gProfiler_d0DN-T
Caption: Supplementary Dataset 2
Genes (19): CLK2 SMAD7 CABLES2 TMEM116 REPS1 PHYHD1 ODF2L ZBTB18 APOB AMOTL2 NCOA5 FANCC RIN3 TLE6 ITSN1 KCNMA1 APOA1 DBF4 CRTC2

Column: 41598_2017_14370_MOESM3_ESM.xlsx-gProfiler_d0UP-T
Caption: Supplementary Dataset 2
Genes (44): FOXN3 CHUK ATF1 TLE1 ATF2 SKOR1 GPCPD1 HDAC1 PPFIBP1 KCTD18 SMARCA2 SLC5A9 EGFL7 RARA COPS7B FOXG1 FBXL19 EGF SDAD1 CAV1 BARX2 EPS8L1 TIA1 HES6 RUNX2 TLE5 NAA15 DOCK7 CFLAR GLB1L DCLRE1B CEP57L1 SS18 EZH2 PKIB HOMER2 DIXDC1 BTBD10 SMOX WDR37 DPH5 AHDC1 SYT8 ECT2

Column: 41598_2017_14370_MOESM3_ESM.xlsx-gProfiler_DN-T
Caption: Supplementary Dataset 2
Genes (45): RGL3 ANKRD44 SMN1 SIK2 ETV4 CKS1B PLA2G12A TFEB NBR1 PPP1R13L TCERG1 CKLF COPZ2 TYROBP COIL SNF8 CUEDC1 VAC14 HABP4 LIME1 RETREG2 H2AC8 PPP1R35 FANCC TFPI2 THAP12 CAMTA1 RPGRIP1 SNRPB TMEM52 PCSK4 SLC16A11 BIN2 PITPNC1 CCDC174 GCHFR LAT RPGR CDK2 FAM133B CTDP1 EGFL7 MACROD2 TBP MYO1H

Column: 41598_2017_14370_MOESM3_ESM.xlsx-gProfiler_mildUP-T
Caption: Supplementary Dataset 2
Genes (238): KRT20 ASPH SYNJ2 RAB1A GRIN2A SQLE PSMD2 INPP5D TBC1D24 CALR ACO2 CANX SSR3 BAX SDCBP PLEKHB2 ACAD11 GSK3B SLC40A1 SELENOP NCSTN NARS1 HPRT1 MYO1A SLC26A3 GUCY2C PDHA1 EIF3L NOTCH4 M6PR VPS35 CD74 ATP9A PTPRQ ADGRG7 SERP1 SLC6A6 ZDHHC13 MGAT4C PRLR MICAL1 DLL1 NPTN DSC2 SLC26A2 CTSC PAPSS1 KPNB1 CRY2 LIPC HEPH ARFGAP3 FUT2 LMO7 PROM1 RAB18 FAM107B EMP1 SCIN DLD IDH3A ANAPC5 SUCLG2 ERLIN1 EEF1A2 SLC6A14 AHCYL2 PLEKHG5 PTPN6 UNK TXNIP SC5D PSEN1 TM9SF2 GOLPH3L SLC16A1 ADK FBXL19 CTNNB1 SLC15A4 KIFAP3 TMEM50B GFM2 HNRNPK FRK AZIN1 GNAI3 ATP6V0A1 GRIN2B SGK1 KIF3B WLS SHC1 GPR107 GDI2 SLC13A2 DERA VIL1 GALNT6 ATP2A3 PPP2R1B ZC3H7A APH1B GTPBP2 POU5F1 DHCR7 RTKN CDHR2 HEXB CD164 GSDMC CLRN3 UBC UAP1 HOMER2 ZBTB33 PLEKHA7 ALDH3A2 GHITM IKBKB ACTN4 CHMP5 SLC9A2 CDC42BPA ARHGAP1 HSPA9 ETFDH KLF10 APH1A PDIA3 PIK3R1 TPD52 AKT1 NOTCH3 VCP SYPL1 CDH2 EIF4A2 CHRNA1 ATP6V1G1 CEBPA IL13RA1 IST1 OCLN ACTR3 MEP1A PCYT1A WDR1 MAOA SLC35F5 PFKL IFT46 HK1 USP4 CHP1 EED PDIA4 SRSF3 IRGM ATP6V0A2 NGLY1 NOTCH2 CCPG1 ERLIN2 ATP6V1G2 RNF123 TMPRSS2 NET1 CHD8 RARS1 SMIM15 ACOX1 CTNNA1 GRIN1 DNAJA2 IFNGR1 RAG1 ABHD2 FAR1 ENTPD5 PHB2 ELF5 RALB TRMT2A PSENEN IDH1 ARL1 CHRND YWHAE DLGAP1 STT3B ASAH1 SH3BGRL2 RHOA MBOAT1 HMGCS1 METAP1 YWHAZ COPG1 CERS6 GSK3A MAPK6 CDH1 GANC AK3 RMDN3 UQCC1 CHRNB1 TMEM63A LAMP2 GPR160 NANOG PSEN2 CDH17 TYR STX5 STX7 CMTM6 SRGAP1 ATP6AP2 CCDC9 RER1 SDHA HADH EEF2 AFG2A CAPZA2 TSPAN12 SEC61A1 RASGRF1 EIF4B CIT RNF128 IKBKG SLC25A24 NOTCH1 HAO2 RBBP7

Column: 41598_2017_14370_MOESM3_ESM.xlsx-gProfiler_UP-T
Caption: Supplementary Dataset 2
Genes (357): TMEM220 RUNX1 SLBP MGA SENP6 DBR1 KDM1A ANKRD24 SMARCA5 ASH2L YME1L1 MAML1 HTT HNRNPR PAXIP1 EP400 RBMXL1 RIPK1 PHF21A NFKBIZ ABHD17C PLAUR SKP1 CDC73 HP1BP3 RING1 YWHAQ AP4M1 ACTL6A ZFP42 RFT1 LRRC57 LCP1 SMYD3 CBFB TRRAP KLHL15 ETV3 SNX14 MRPL1 PIAS1 PIR MYBBP1A TSG101 RPS6KC1 CDC25B CSTF3 ESRRB UBC TNF DAPP1 BMS1 TFCP2L1 HDAC2 CBX3 SPC25 HOMER1 CDKN2AIP PIAS2 TMEM263 GSK3B CHUK TRIM32 RBSN INTS13 ENPP5 WDR37 XRCC5 ALPI TDRD3 TNFAIP3 RIC8B VBP1 NKX3-2 PDCD10 TUBGCP5 PIP4P1 SLC35F2 CISH KIF22 PER2 YWHAZ ELMOD3 ARRDC3 NSUN3 ARHGDIA SHCBP1 RAD52 PDE4D TERF1 PCMTD2 AIM2 RAMAC RBBP5 DTX2 EGR2 GTF2H2 TBL1XR1 IL2RG KMT2D PCGF1 YWHAE ZBTB33 MTA1 ERLIN2 CRY1 MED4 VEZT TRIP4 CYLD ASF1B TMEM41B WDR18 MTMR4 MED6 ELP2 ACTG1 GNB1L MLLT3 YAF2 CSNK2A2 RBBP7 WDR5 POGLUT1 SLC46A3 ACBD5 MLLT1 QTMAN CBX7 OGT RUVBL2 AARS2 ECT2 RFX1 GPRASP1 GRID2 URM1 RNPC3 RNF170 ZFAND1 TAF13 HMG20B RHBDD3 GABARAPL1 IKBKG SARDH TMEM123 TNFRSF1A TCP11L1 ABHD8 CSNK2B CHAF1A POLR3F CBX6 MCM2 SALL4 SERINC1 OSBPL5 NLRX1 MLH1 DGCR8 PCGF5 DMAP1 RNF207 ERAL1 RHOA SLC33A1 RBM19 SMARCAL1 RBM39 SCMH1 TRAF2 CCDC137 NT5DC1 PADI2 BMI1 RAD1 RYBP DHODH ACTBL2 GORAB MED23 ITPR1 MAPKBP1 GCA SIRAL2 SCML2 BCOR KDM6A AGO3 GPR39 PHC1 THOC6 TXNRD3 MAOB RPA1 TEX30 MED15 AURKB HMG20A MED14 SETDB1 MED24 FGD6 NCOA3 USP53 GALNT11 NFKBIB TRPC4 POU5F1 HSPA13 CD40 E2F8 PLCB4 CENPV MAVS ELMO1 TLR4 TLR2 NCOA6 EPC2 NPM2 MSANTD4 ERCC8 NANOG PCTP MBTD1 SCYL2 TRAF6 ANXA8 AGO1 MAP2K6 MED17 KDM2B PCGF3 PPP2CA CTBP2 VCP CPNE1 PTPN22 MAP3K7 ABCF3 IKBKB NFKBIA USP7 FNBP4 UNG SCRN3 SLC9A6 C1QB PER1 MFSD2A ACTB BRD8 PCGF6 HSPA1B ZSWIM1 LAT2 PRPF3 RBBP4 PHC3 WDR53 E2F6 KRT23 CLSPN DCAF7 IFT80 RNF2 KCTD18 ANKLE2 PCGF2 MAP3K1 CBX4 TMEM68 ATAT1 TIPIN AFM TAF15 CDON EPHA4 BCKDHB MATR3 POLD1 PHF14 GMEB2 TMEM209 PEAR1 PRDM15 NUB1 MCTP2 MORF4L1 SF3B1 MAP3K20 NFE2 PHC2 HNRNPH2 MAPKAPK2 PNPT1 MYCL ERCC5 RAB13 EHMT1 SEPTIN1 CR2 SLC29A3 INTS7 TCF3 EPC1 ALG6 MRGBP SMYD5 RBCK1 ATP9B CBX2 HSPA8 CBX8 SEMA4D UBE4B GMIP DARS2 UBE2N PALLD SPATA24 CSNK2A1 L3MBTL2 BMF TADA2A POLE CLK4 MINDY3 XRCC3 NPLOC4 PIAS4 TXNDC16 RNF31 CCNC MYC SRGN RSRC1 PZP COIL MTMR9 TNIP2 NUP37 EMSY POLR2A ZFYVE1 GRM1 TIMELESS ZMPSTE24 TFDP1 RGS1 EED BBS9 UFD1 SMARCB1 NOL11
